Paper: PMC11421428
Source: Rummagene, which extracts columns of genes from supplementary tables. Genes are given as human symbols even where the study used another organism, and not in the table's order.

Column: cb4c00438_si_001.pdf-11-GPR87
Genes (22): ACHE, ADAMTS7, CRISPLD2, DNAI3, DRAXIN, EGR2, FAM13C, FHDC1, FOXO6, GLS2, KITLG, LYNX1, NGFR, NRCAM, PDE3A, PLEKHG1, PLXNB3, PTCHD4, SCN3B, SIPA1L2, ULBP1, ZNF385A

Column: cb4c00438_si_001.pdf-12-SESN1
Genes (13): COXFA4L2, CYFIP2, EPS8L2, IL7, INKA2, JAG2, MAMDC4, NEURL2, PTGDR, RPS27L, SAC3D1, SEMA3F, VASN

Column: cb4c00438_si_001.pdf-13-LYRM9
Genes (17): ABCB6, ABHD4, ADRB2, ANKRD20A1, APOBEC3C, BBC3, BTBD19, EFNB1, HAUS3, MBNL3, NEFL, NTN1, PANK1, PLCXD2, SOX7, WNT9A, ZMAT3
